Paper: PMC2729378
Source: Rummagene, which extracts columns of genes from supplementary tables. Genes are given as human symbols even where the study used another organism, and not in the table's order.

Column: pone.0006796.s005.xls-Table_S1-Table_S1_1
Caption: human. A complete list of regulated genes in the various categories is available in **Table S1**  Overlapping and species-specific list of significantly upregulated (1_1) and downregulated (1_2) genes in mouse and human primary hepatocytes after treatment with Wy14643 (6 h and/or 24 h). Genes were designated as significantly changed if satisfied the criteria of P<0.05 and mean fold change (MFC)>±1.1.(0.24 MB XLS)  Click here for additional data file
Genes (1569): TTLL7 PRODH CTNNA3 MDC1 AKR7A2 SYTL4 JPT1 CKAP2 TUSC1 OVGP1 CIMAP3 CRYL1 SH3BGRL2 CBS HIGD1A HPDL KLF6 TOMM40L CHCHD7 GPRASP2 PAF1 PFKM FMNL2 SLC46A2 ACTG2 NAGA CABP2 MECOM ZDHHC12 CCND1 CTXN1 HADHB ARL3 ACHE LMNA BORCS5 ECM1 KLHL8 RSPH1 AKR1C1 ARHGAP24 ETFDH SRPX SSMEM1 SPIDR NPHS2 ST6GALNAC2 CYP2B6 UNC93B1 ZNF354A SORBS3 LAMA5 COL4A5 GDPD1 MTG2 IMPA2 S100A5 XK DTX4 IER2 KLHL36 PRSS35 TENM2 CAV1 TH TTLL4 FGFR2 ZNF615 IBTK SOSTDC1 ASPH RIPK3 CDH6 DHX33 SPHK2 RNASEL ANXA10 EPHB4 HYAL3 SQSTM1 VIL1 RLIM HADHA SLC29A3 ARL5B SEC14L2 DUSP10 HES2 CPB2 FHL1 SDCBP2 CAMKMT ACOX1 SPINK1 COMTD1 TTC7A MIX23 RRAS2 PIK3IP1 SLC22A5 ABHD4 TMEM97 SRRM1 EVL PLCL2 ARRDC4 STIP1 OSCAR PIR ZBTB17 LRRC61 POFUT1 CILP ROBO1 PIP4P2 CYP1A2 ZFP36L2 IL18R1 GSE1 RHOF DYNLT5 VSTM2L PRSS3 TNFRSF14 TUBA4A PI4K2B ARHGEF16 NPC1 PRKCZ DEPP1 CCDC38 ITGB6 GPAM VLDLR VAMP2 PARP3 ANKRD13A LIM2 PSTK PROCR LRP5 TSLIG3B SERPINB9 GALNT2 CYB5R2 VWA3A NIBAN1 LTBP1 ABCD3 AGFG2 FETUB PHKG2 ORMDL3 BMP4 SERHL2 LRRN4 GGT5 PEX11G CCN2 DNAI4 ANKRD13D SUGCT FCHSD2 ELOVL3 SLC22A4 ME1 CYP2J2 CIDEC NOP9 SAP30 TUBE1 RGS9 CDAN1 PPP1R16A NAPSA NT5E TIAM2 LGALS8 MCRIP2 DLC1 PON3 KYAT1 BICC1 LRCH3 KLF4 CD79B MAFB PSAT1 PLA2G15 MBTPS1 PHGDH TNFSF13B NR0B2 MTR ZNF624 MAT2A SHD TM4SF5 SLC1A4 SYNJ2 CREB3L3 MBD4 DCUN1D3 MLH3 ARL4C NCOA6 DUSP22 SPMIP5 PGBD5 USP29 DGCR8 BHMT2 NTS TP53I13 DOK7 SIX3 OASL SERINC2 AQP3 PCED1B ALDOB FLII MTMR14 EIF4EBP2 FGFR3 C17orf100 MCCC2 B3GNT9 MINDY1 GUCD1 ARFIP2 CPT1A ARHGEF10L ERO1B DCAF11 NOC3L PANX3 ZDBF2 SLC35D4 TRIM45 UNC5CL ALG3 GCDH ZFYVE1 FXYD6 POLA2 SIX1 STOX1 FTH1 PLK2 TSPAN4 GCOM1 PEG10 PEAK1 CDK6 ELOVL2 GAMT OTUD3 RASGRP2 PRELID2 TRIM47 LINGO2 HIC2 TPM4 FOXI1 DYNLRB2 OXTR EPHX1 SNAPIN SLC27A4 TSPAN9 POLR3F GNMT BICDL2 DDX25 CYP46A1 LCN12 ZNF292 ARID5B TRIB2 AHSG SIPA1L1 TXNIP DNPEP TBPL1 DUSP5 ART4 SCARA3 ZBBX TMEM204 LAT2 GRIA3 MTHFD2 RNASE1 SYNE3 GPRC5C AASS ZP2 SLC2A8 DALRD3 PHYHD1 SLC35F3 MAGED1 RWDD2A MAML2 SMG1 DICER1 CCNT1 TBXAS1 ZFAND2A MEAF6 CLASRP CRYGB SGK2 GUCA2B TEX14 PXYLP1 BMAL1 PON1 PHLDA3 ICE2 GFRA1 TMEFF1 AP3S2 GRTP1 RNF19A SLC38A4 ZMYND12 SLC3A1 BCLAF3 RAMP1 DKK2 DOCK10 HS3ST6 FGF21 HMOX1 TPRN PPRC1 CLHC1 TMEM132C CYP7A1 TMEM98 POLR1B EMP3 STK10 IL36A GJB6 TRMT11 SPDL1 CLTC SLC25A45 NKX3-2 IDH2 MBIP GABARAPL1 CCDC51 CDC6 SERPINI1 FSTL1 ILRUN MUTYH UBR7 HSDL2 SLC25A20 RAB5C MPPED1 MARS2 GRPR STRIP1 PRMT7 TAF13 LMBR1L SLC23A1 ZNF347 HDAC11 TTLL5 ZMYM5 GID4 JUP ABCG1 FAHD2A FBXO8 RAB3B AADAC KDM8 COQ8A CYP3A7 APOA2 SLC25A33 CDO1 ESPL1 MRGPRF ABCC3 ZSCAN18 CHIT1 WSB1 FUT1 STEAP3 AGPS SLC4A4 DMKN FRMD3 POC5 SPINT1 PRR15L SLC7A7 MAP3K3 SLMAP PKIB NCKIPSD TPPP3 PDCD1 C1orf116 MAP3K5 NTAN1 NDP CRIP1 MEIS2 AGXT MAP3K8 PDCL2 CDKN2A LY86 COPZ2 CCNQ IFRD1 KPTN GAL SLC6A14 UCN3 F10 ADAM15 TEX10 TMEM139 POGLUT3 ZNF287 FAM149A HLX BCAR1 SLC26A2 CPA1 GRHL1 FAH NAGS SGCB ANAPC15 FGF13 IPO4 TMEM158 PLCD4 PRODH2 WNT5B SLC25A37 PPTC7 WNT7A CA2 HYCC1 PAK2 TTC7B PDGFRA NAB2 TM6SF2 AKR1B10 PAN2 FKBP7 MMP3 C1orf21 ZNF286A STK39 SPAG9 MEGF8 MFN2 IFT122 SDR42E1 LPCAT4 LRRN2 GALNT11 RCN2 COL16A1 DVL3 LIAT1 PATL1 PADI2 PANK1 PGF THBS2 ARMCX2 AKAP9 IVNS1ABP CLDN2 TTC8 GPRC5A CPNE4 RAD23B PTMS SPP2 KEAP1 YPEL2 RDH12 CDR2 SCN4A C8G CDX1 MYH10 CSRP3 CTNS PLAG1 EXOC3L1 ECHDC3 DDX21 TRAK1 JARID2 GPX2 GCAT DCTN5 VMP1 PAPSS2 DYDC1 RDH5 CYP21A2 SGMS2 FBXL4 TSKU EBF1 SPTSSB RARRES1 PTPN4 CKB PDE3A RAD51AP1 REEP6 VCL CLDN14 SLC45A1 PXMP2 TMEM161A CDCA7 SUDS3 MCM4 GPX7 CSN3 AAMP ARMC3 ARPC4 TOR3A MTARC1 CCDC63 LGI1 PNRC2 NSUN6 TMEM11 ODC1 C2CD2 MMACHC DTWD1 SCNN1B MAN2B2 NIPSNAP2 ASL FAM151A MARCKSL1 ACOT7 GUCY1A1 COTL1 PRC1 LAG3 KLF10 ENDOG DHRS13 ITIH4 RORA EPB41L5 SOX13 ATOSA MID1 CCDC87 SPEN SFXN2 SESN3 IL22RA2 PGS1 TRMT1 S100A16 WRN DBN1 TRPC6 CMTM8 LAS1L TMCO6 CBFA2T3 SMOC1 SIPA1L2 SLC30A10 GARNL3 RHPN2 TXNRD1 IL7 FAM110B C8orf76 CMTM5 PDSS1 NMUR2 FLYWCH2 C2 GPN3 TNFSF11 FBP1 HAPLN3 PRR3 CXorf38 CCDC61 PPARG SPSB1 TBCB PEX11A APBB1IP IL1R2 CBLN3 SLC6A13 FHIP1B HPR CPN1 TSHB RDH16 NPAS2 ZNF518B ZNF428 NLGN1 CALML4 ATAD2 SPMIP9 KLHL21 LZTS3 ARHGAP21 CLDN16 SEMA5A GLYCTK LIPC B4GALT4 IGF2BP3 IL1RN SH3RF2 ANGPTL1 EPHX2 PHLPP2 PAH PLEKHF1 KRAS MORC4 BLMH ANKRD11 SEC24D ABHD5 TECTA BBS12 ITGB1BP1 DNAJA2 RORB PCDHB5 KLHL17 TGFA C19orf12 TFRC CYP3A43 NPR1 SCN5A RRS1 TMEM120A HOXC4 BRD7 LPCAT1 DNAJC17 ECH1 SPARCL1 SPON2 PAX7 SLC39A7 TMEM140 CENPE SULT2B1 ABCB1 FADS1 PCBP4 CLDN7 NEFH TRIP10 ANGPTL4 CCDC171 AFM TMEM143 OXSM HOXD11 FAM89B NEK6 GUK1 CLEC10A CHL1 CD68 MID1IP1 EPDR1 SLC16A8 SASS6 NECAP2 NOSTRIN H3C2 HSPB9 METTL1 CTIF MC1R GTF3C4 GADD45A H3-3B SSH1 C2orf76 SYT13 SYT17 CA12 ZFAND2B WLS FASTKD5 CCDC92 THBS1 CCDC22 SPART EPB41 ARAP1 TMEM268 NSD1 CYB5A CUX2 MED22 TMC2 RTN1 NCKAP5 HBP1 FAM209A RRAGC PAQR6 ARG2 MYRIP MINDY2 IVD TSPO2 NID2 UBE2I FAM167A TIMM10B MAML1 RBFOX2 NPR2 CAPN5 TMEM185A REPS1 FUZ RSAD1 CORO1B TRIP13 MCHR1 OBI1 DQX1 ATP1B2 SHISA4 SLC7A5 WNT5A FNBP1L SEPTIN4 PSTPIP1 CBLB ACBD4 KRT23 IL33R LAMA4 SNIP1 EVA1B PACSIN2 CTDSPL KAT5 PACRG STMN3 TNFRSF21 RND3 MAP3K20 CD163 DNAJC8 TMEM115 KLF11 MCAM TOE1 TRPM8 PCTP RGS2 PWWP3B GPR18 KCNJ8 ATXN3 BUB1B PIPOX PDIK1L NAP1L4 GPT2 TPMT SERPINB2 BRMS1 UBXN2B MAP3K14 MAU2 DDIT3 TSPAN1 TGIF1 ACY3 LYRM1 MFNG PPP2CB TREH LIME1 SULT1E1 BTBD10 CEACAM21 NUMBL CCNO HDHD5 NSUN3 MSH5 NRM RHBDF2 TK1 HLA-DRA SNN ZBTB33 VNN1 IRAK2 TUBB6 ETHE1 B4GALNT1 TMEM135 NUP214 TGFB2 FICD MYO1D ACSL3 HERC4 STAU1 TFAP2E DOLPP1 SPINT2 NRIP1 ADAP2 ASGR1 AFAP1L1 PIGM CCDC150 TACC1 PHLPP1 USP49 DIP2C H1-6 VPS72 CDSN ABHD2 QPCTL ACSL5 GLS2 MSANTD1 CTSB SGO2 GRK5 BZW2 RNF34 TPP1 PEMT KDF1 MVP ACD OOEP WFS1 TJP2 DAO NUDT4 FERMT2 ARF5 CD14 MEPE LMO4 UPF3B CCL20 ILK TSC22D1 LGR6 WDR47 TTC32 TEF IGSF8 RAP1GAP2 PFN1 PDCL CAVIN3 GCNT3 SCAMP1 SLC15A1 PRSS23 COG3 L3HYPDH G6PC1 PLIN2 DYDC2 ZNF467 ANXA13 MEIG1 KCNA2 PNRC1 REEP2 PYGB ARV1 C3orf18 ATP6V1H FABP1 PPP1R3C MITF NDNF SUSD3 CEP55 IL21 TMCO2 BCAT2 SPTBN2 ASCL1 IVL NFYA BTBD6 MICAL2 DVL2 IFITM2 UHMK1 ACSM3 FLRT3 BLVRA OSBPL3 SNX33 GAREM1 SPRING1 AFAP1 DUOX1 TRIM27 PIGA DPH7 BRINP3 CYP39A1 VASN ASIC4 BMAL2 KIF4A ZFPM1 HECA R3HCC1 DAPK3 RAB20 IFIT1 OCEL1 LDHD LRP6 ARHGEF6 GLCCI1 SCG5 C1orf74 ACOT12 ATF7IP2 DCBLD1 UCHL1 ACADM BMP15 CEBPD PSD4 CALM1 H4C1 CLVS2 WDR43 CERS5 AAAS CDC42BPA ZDHHC13 SLC25A42 ID3 ZCCHC2 CDKN1C TMEM134 CCDC127 PEX19 APOA5 ABHD3 SLC27A2 AFP CTSE USP13 LIAS C1orf53 LARGE1 C3orf52 DUSP6 KLHDC7A ANXA9 S100G HES1 CDKN2B MEF2B ELL3 MLLT11 RASGRP3 DGKA NEB TGFBR1 NUP62 PTER GTPBP10 LRRK2 ZNF239 KYAT3 FHL2 KLHDC3 ALDH7A1 PKHD1 ST8SIA3 XPC RTL5 CAPN7 HM13 INHBB UBL7 PCSK5 HSD17B4 RDH10 SEC16B MIB2 F5 PRADC1 ENPP2 EMD CA11 SAPCD1 STMN2 GALK1 C9orf43 LGALS3 RHNO1 COPG2 SERPINF2 HAUS4 GINS2 VCAN DKK3 TESC PROM1 MAPK8IP1 DNAJC22 SLC45A3 SVBP CYP11A1 ARPP21 PTPRZ1 MMP15 KATNAL2 BRAF NR4A2 SLC2A2 TUBB PCK1 INHBA OAT PROSER2 SUCNR1 SLC25A29 GULP1 CSNK1E LTV1 THSD7A PCYT2 SLFN13 DAB2 NAGK HABP2 SMDT1 RERE ADI1 TCEA3 CEP83 UPK1A PIK3R1 UCP1 DNM1 MARK2 NACC2 MGA ZFR ASB9 TRIM25 CORIN SAT2 ATP1A1 SPACA9 PNPLA2 ITGA6 CAPN10 OVOL2 DDX24 ALDH6A1 ASPA MLYCD STN1 NSMAF ENC1 IER3 CCDC88A TLK2 INSYN2A GARRE1 FADS3 BET1 RNF103 VIPR1 IRF8 SP5 FBXO43 CYP3A4 DOCK5 EIF2AK4 CPD FAIM MBL2 ANKRD35 SEMA3E CORO1C PYCARD CSRP1 GPT SLC22A1 GPR63 SDCCAG8 AK3 ACAD9 SLC25A34 HACL1 TBX6 CUBN DUSP8 BATF2 FOXA3 PPARA DHRS3 TMEM41A FLCN ST6GALNAC3 FBXW9 SLC16A4 HACL2 TMEM9B MAP2K6 RCAN2 BCL7C WEE1 CISD2 PREB FER N4BP2L1 RNF17 NME3 F2RL1 CYP4F2 ACADS HELLS GRIP1 IRF7 GALT ATP1B4 SELENOI TTF2 CHSY1 ABCB4 GLIS1 ZNF608 MYD88 BAD PMP22 SHROOM2 NFXL1 ENPP6 DCXR THRB CATSPERT BBOF1 PLK3 SEC14L4 IRF6 ZC2HC1A KCNN2 RAD50 CNRIP1 FRK DDX6 TASL PRKAR2B GET3 GABRE TERF2 ERAL1 BMP2K BRWD3 F2R SIGMAR1 CCN1 CLDN3 MMD DHCR7 TRAF3IP2 TTC39A TMPRSS11D RAD54B SYT12 ZNF7 DGAT2 ALDH3A1 SH3BGRL3 ARMC9 GSTO2 KANK1 LRRC8D GPR146 SMPDL3B SLU7 CENPO TRAF6 NFKBIZ OTUD5 CDK20 ITGB2 SLC6A3 PPAT RRN3 VARS1 KRT4 FKBPL CYP3A5 HCRTR1 CALM3 TNNI1 GLIPR2 BMP2 TRIM6 KPNB1 ANKRD44 ANO7 VRTN COX4I2 PRTN3 DHRS1 GCKR SLC25A12 GJB3 PPP2R5D NANOS1 LPAR4 ERCC1 MOB3B C6 FOXP1 RNF186 SLC35F6 CASP6 KRT222 ZBTB9 PHKA2 CAPN6 FGA DNAJC7 MEGF6 NXPE4 CDC42EP4 XDH RETREG1 MRPL46 SNTA1 FGFR4 ACSL1 VEGFB SWI5 MERTK DIRAS2 CMTM3 IFT52 SNRNP35 RGS14 HRG SH2B3 APLF COL5A2 AZIN1 ZNF438 DLG5 FMO1 ABCA1 TMEM214 KLRK1 SYBU FANCL TM4SF1 TNFRSF1B CRB1 F11 RFC3 CIDEB PTCD1 C8orf58 CINP SCHIP1 TDO2 CEP135 IL15RA ST6GALNAC4 SCAF1 CAT SERPIND1 GEMIN5 DIO1 CAMK2A OTC ID1 PHACTR2 PHF19 ZNF710 POFUT4 NUP88 NUAK1 ESRRG H1-0 GRPEL1 MCCC1 WWTR1 ASZ1 PKLR PGCKA1 ATP9A PLEKHG4 PAK1IP1 UTP20 CHKA GJA4 IGFBP3 ARHGAP18 TUBB3 UBTD1 TMEM216 CMTM7 ALDH9A1 SNAP47 EFNA1 MTHFD2L RHOC GOLPH3L WDR53 ZFAT PPP1R1C HECTD1 CTHRC1 CAPRIN2 FST SULT1B1 ALAS1 CD2BP2 C1QA LRCH1 GNB1 THNSL1 MTCP1 ELOVL6 HOMER2 TTPAL NISCH WWC1 MN1 SOCS3 ARMC6 ITPA RNASE6 CTRB2 PRSS55 TUBB2A PRELID3B SGO1 IQGAP1 SYNC WNK4 CRK IRAK1BP1 DAXX SV2A ABAT SGK1 TMT1B HAAO RGL1 ACE2 DOCK4 NUDT18 ZNF575 INTS4 ARHGAP23 TMPRSS2 ACAA2 PAFAH1B3 ZCCHC17 ABCD2 SLC4A1 RNH1 MGST3 PGM2 STK25 CEBPA APRT LY75 TMED5 IFIT2 FMO5 VAX2 GJB2 TTC29 FZD7 LEPR BCL2L12 BCHE PIN1 MST1R UBE2Q2 DAPK1 POLD4 GPATCH2L NFRKB PPARD S100A4 RPAIN SNRK CFAP161 RAPGEF4 SIRT2 PLIN4 VSIR DDO PROX2 PTGR1 GCA ETNPPL ABCC4 TUT4 ANKRD1 TMEM128 STAT6 TTC23 CD74 TFPT CPT2 TEX30 CRYM TBC1D22B CDH20 RAB11FIP2 SLC25A2 SLC5A9 CORO2A RETSAT MAD1L1 CCS PPM1K MAN2A1 CACNG7 SLC20A1 BHMT BIN3 RNF25 ZNF846 CYP2U1 DLST ANAPC10 KLF3 SCT SHROOM1 SIGIRR GPHN GIPC1 TMEM141 ORC5 C1orf50 HMGCS2 FBXL13 ZGPAT MYBBP1A OCRL TCAP METTL27 LECT2 APOBEC4 ACADVL NDN PBX4 ABCG2 POR MCL1 PSMC3 ZNF622 FHIP2A ABHD8 ETFA NUDT16L1 RPS6KL1 GUCY2D PDK4 ANKEF1 SLC19A3 IGF2BP2 ZNF25 QTRT1 FXN TSC22D3 PAQR4 PCDH9 ABCC2 PGM2L1 SLC25A38 MED1 LPCAT3 TKT CERS4 PRCC PROX1 MAF FANCC CD70 GLIPR1 SLC6A2 RSPH4A EGR2 PCDHB14 SESTD1 CAV2 CCNB1 ARK2C DDA1 DDX60 NCALD CYFIP2 NLRP14 HCFC2 KCTD21 CERK WDR1 AIRIM ZNF185 SLC27A3 ATP8B2 TBX15 GHR MOXD1 SOX4 PLCG2 LITAF KHDRBS3 RGL3 HUNK SNCB PI4KB RRP7A OGFRL1 FRMD4A
